Source: Rummagene, which extracts columns of genes from supplementary tables. Genes are given as human symbols even where the study used another organism, and not in the table's order.

Genes (49): SMARCA2 VEZF1 MAML2 ASCL1 POU3F2 FOXP2 MINK1 CREBBP ST6GALNAC5 PHC1 TNS1 ARID3B PRDM10 TNRC6B MAGI1 ARID1B MN1 PHLDA1 RAI1 BRD4 NCOA3 C9orf43 PAXIP1 CELF3 MED12 NFAT5 CHERP TNRC6A BMP2K ZMYND8 SATB1 CIZ1 MEF2A THAP11 TFEB IRF2BPL MAMLD1 POU6F2 KCNN3 NUMBL DCP1B POLG EP400 NCOR2 SOCS7 NCOA6 USF3 RUNX2 ZNF384
Column: 1471-2377-6-32.nxml--Gene_Name_associated_polyQ_disease_CAA_CAG_tract_length_of_smallest_disease-cuasing_allele_a
Caption: screened for expansions in the CAA/CAG trinucleotide repeat tracts of our candidate genes (Table **1**)  Genetic analysis of FTLD-U DNA samples reveals no significant CAG/CAA repeat expansions in candidate polyglutamine-encoding genesAR (SBMA, 38)ATN1 (DRPLA, 48)ATXN1 (SCA1, 39)ATXN2 (SCA2, 37)ATXN3 (SCA3/MJD, 51)ATXN7 (SCA7, 36)CACNA1A (SCA6, 20)HD (HD, 36)TBP (SCA17, 49)ARID3BASCL1BMP2KC14orf4CXorf6DCP1BKCNN3MED12MEF2AMINK1MLL2NCOA3NCOA6NCOR2NFAT5NM 014856NUMBLPCQAPaPCQAPbPHLDA1POLGPOU3F2POU6F2PRDM10PRKCBP1RAI1RUNX2SATB1SMARCA2SOCS7TFEBTNRC4TNRC6BTNSZNF161ZNF384ARID1BBAIAP1BRD4C9orf43CHERPCIZ1CREBBPEP400FOXP2KIAA1817KIAA2018MAML2MAML3bMN1PAXIP1LPHC1ST6GALNAC5THAP11TNRC6A

Paper: PMC1570137
